Paper: PMC5225525
Source: Rummagene, which extracts columns of genes from supplementary tables. Genes are given as human symbols even where the study used another organism, and not in the table's order.

Column: 12885_2016_2988_MOESM1_ESM.xlsx-Sheet1-Supplementary_data_1_Cancer-related_target_gene_expression_by_MALAT1_silencing
Genes (770): SIX1, CDKN2C, STMN1, ARID2, TLR4, MUTYH, PPARG, CLCF1, PGF, SMO, CREB5, CCNA2, IFNG, FGF8, FGF9, TSHR, ATR, CAMK2B, MAP3K20, TNFRSF10D, PDGFB, SOS2, CACNA1D, EZH2, LEPR, PRLR, ACVR2A, IL22RA1, RPS6KA6, WNT4, PRKCA, DNAJC14, CREB3L1, MAPK9, CACNB2, COL24A1, PRKACG, MAPK8, GPATCH3, RXRG, ARID1A, ABL1, HNF1A, MSH6, BIRC7, PTTG2, RUNX1T1, IL3, CC2D1B, INHBA, CREBBP, RAC2, TIAM1, PLA2G4F, VEGFD, FGF12, KMT2C, SHC2, CASP3, IBSP, KAT2B, AMER1, NOG, IDH1, GRIN1, EFNA2, GZMB, ZBTB16, MAPK3, POLD4, HOXA11, IL6, MAP2K4, HDAC2, ETS2, FGF14, DTX3, GHR, MECOM, POLR2D, ETV4, IL20RB, STAT3, EGFR, EPO, BCL2, WNT5B, NSD2, BNIP3, WNT6, BMP6, ITGB7, AKT2, DKK4, RASGRP1, CEBPA, CDC14B, FGF22, BAMBI, LEF1, LAMA3, COL2A1, BMP4, IRS1, STAT4, PAX3, PRKDC, COL4A5, EYA1, SPP1, FAAP24, SUV39H2, CACNA1C, SIRT4, GPC4, TBL1XR1, CACNG6, TNR, DDB2, NTRK2, TNFSF10, PITX2, TRIM39, IL2RA, ZNF384, NGFR, CD14, HOXA9, LAMA1, COMP, SMC3, HMGA2, PTPN5, TNFRSF10B, IL24, TCF7L1, WNT5A, GNG4, PPARGC1A, MRPS5, DUSP6, SIN3A, SHC4, HDAC11, CCNB3, ATM, SF3B1, GLI1, MAPT, MAP3K1, VEGFC, IFNA7, LAMC3, HSPB1, SP1, GSK3B, RASAL1, ERCC6, FZD7, PRKAA2, PIK3R2, MAP3K13, HHIP, FANCA, MPO, HES1, FGF21, CDKN1B, IFNA2, TNN, MCM5, TCF3, VHL, TMPRSS2, CDKN2B, H3C8, LIFR, FANCB, WEE1, PBRM1, DDIT3, LAT, CREB3L4, PAK3, STK11, LRP2, BMP2, DHX16, FUBP1, DUSP10, PIK3R5, FOXO4, FCF1, PLAT, NOL7, U2AF1, FGF11, ITGA6, BMP5, KIT, SYK, IL1B, SOCS1, FANCL, RAD50, PLCE1, MAML2, CCNE2, FEN1, MFNG, RASGRF1, SOS1, EPHA2, ZIC2, MMP3, JUN, MAPK1, NGF, IL12A, SETBP1, WNT10B, IL5RA, BRAF, SPRY4, HDAC10, TGFB3, SOST, NOTCH2, PDGFRA, EGF, FGF7, VPS33B, DLL4, WNT2B, CYLD, JAK3, CACNB4, COL11A2, MMP9, MMP7, IL12RB2, FST, ZKSCAN5, RBM45, IL11, CSF3R, RASGRF2, RNF43, NOS3, AXIN2, FUT8, PKMYT1, CTNNB1, IL13RA2, CDH1, RAD51, LIG4, IL1A, INHBB, LEP, HMGA1, PIK3CB, FGFR1, FGF19, ID4, MGMT, GATA1, B2M, CACNB3, GADD45B, COL1A1, WNT7B, TGFBR2, ARMH3, ALKBH3, CDK4, RBX1, BMP7, FGFR2, CACNA1H, APH1B, CARD11, SOCS3, FGFR4, GNAQ, PLA2G2A, PLA1A, RASA4, FAS, SFRP2, CD40, HRAS, IL15, POLB, ARID1B, COG7, KDM5C, SMC1B, IKBKB, PPP3CB, RET, JAK1, GDF6, E2F1, CASP8, DDIT4, DNMT1, CCNA1, PAX8, CCNB1, IL1R2, NOTCH1, MAD2L2, HGF, MRM2, CACNA1G, CXCL8, HELLS, SMAD3, NTHL1, SRSF2, SHC3, IGF1R, PLA2G10, CDC14A, PRL, GADD45G, PTPN11, AFDN, ZC3H14, DLL1, FZD8, PCK1, LEFTY2, FANCE, ACVR1C, NFKBIA, IRAK3, NSD1, FLT3, MCM4, GATA2, SOX17, H3-3A, HSPA2, AKT1, FZD9, BCL2A1, CDK6, COL4A4, MET, IL20RA, EIF2B4, CCND2, GADD45A, RHOA, PPP2R2C, FGF10, ERCC3, IL13, EPOR, UBE2T, TSPAN7, CDC25C, GATA3, FGFR3, TMUB2, CACNA2D4, ASXL1, WNT2, CCNE1, FLNA, SFN, RAD21, ERCC2, AGK, DNMT3A, KRAS, MYCN, CACNA2D2, THBS4, BDNF, FANCF, MAP2K2, MAP2K6, FZD3, RPS6KA5, NF2, STAT1, PTCH1, SMAD4, PIK3R3, ITGA9, CRLF2, HDAC4, PLA2G5, NFATC1, DUSP2, CDKN1A, POLR2J, IL7, STAG2, CIC, PML, PBX1, MAP3K12, WNT16, TRAF7, NPM2, CNOT4, TET2, DUSP5, WNT3, MNAT1, HES5, PPP2CB, CXXC4, NTF3, SHC1, FOSL1, PRMT8, TGFB1, LFNG, PTCRA, BAP1, ZNF346, MPL, COL4A6, ACAD9, PDGFA, CSF3, PRKCB, RPS27A, EFNA1, SOX9, DKK1, CASP10, ALK, ITGA7, ENDOG, PPP2R2B, GAS1, PIM1, TLR2, PLAU, PRKAR2B, SF3A3, WNT7A, PPP3CA, PPP3R1, COL6A6, XPA, ZNF143, FANCG, WNT11, MCM2, PRDM1, BAX, PLD1, COL5A1, SPRY1, HDAC6, EIF4EBP1, RAC1, PIK3CD, CCND1, H3C10, PRKAR1B, SFRP4, NR4A3, AXIN1, COL27A1, MCM7, IGFBP3, KLF4, TNFAIP3, PCNA, PRKACB, CBLC, CCND3, E2F5, SAP130, NOTCH3, NPM1, CDKN2A, APC, NFE2L2, CDKN2D, RRAS2, AR, NUMBL, FOS, HDAC3, SKP2, NCOR1, PRKAR2A, JAK2, CD19, KITLG, GRIN2A, TP53, LEFTY1, SKP1, BCL2L1, BRCA2, FASLG, JAG2, HDAC1, GRB2, PPP2R1A, LAMA5, IKBKG, PLA2G4C, COL5A2, GNAS, ITGB4, H3C2, LAMB3, CCNO, WT1, KDM6A, CNTFR, DUSP8, GNG7, WNT10A, IFNA17, ETV7, MLF1, HSP90B1, TNF, TGFB2, CDC7, MED12, FZD2, PAK5, PIK3R4, AMMECR1L, ANGPT1, COL4A3, VEGFA, ACVR1B, POLD1, EFNA5, PROM1, NTRK1, PDGFRB, MYB, CASP7, H2AX, NRAS, CHEK1, SMARCB1, THEM4, NASP, TNFRSF10A, FGF17, DAXX, KMT2D, DLL3, PLCB4, CBL, CACNG4, NUPR1, MAPK12, THBS1, SOCS2, TTC31, FZD10, NR4A1, FGF16, RELN, IL1RAP, RAF1, DTX1, RFC3, BMPR1B, IL6R, FANCC, ITGA3, PHF6, TNFRSF10C, TFDP1, GRIN2B, BMP8A, BRCA1, BRIP1, ETV1, GLI3, CDC25A, FGF13, MTOR, MLLT3, CSF1R, CDC25B, COL1A2, IL2RB, DUSP4, MTMR14, RB1, UTY, GNGT1, RPA3, ITGB6, CACNA1E, GRIA3, HDAC5, DKK2, PLA2G4A, PLA2G4E, OSM, NFKBIZ, TLK2, BID, SETD2, CHUK, GNA11, GTF2H3, MAPK8IP2, CALML5, LIF, FGF3, NUBP1, DTX4, XRCC4, HHEX, RFC4, IRAK2, BAD, CHAD, MSH2, PRKCG, ID1, FN1, LAMB4, CHEK2, TLX1, MAP3K5, BIRC3, HPGD, FGF1, NFKB1, CNOT10, CASP9, NODAL, COL3A1, SFRP1, LTBP1, SMARCA4, CALML3, SPRY2, POLR2H, TCL1B, BAIAP3, CREB3L3, NSD3, FLNC, IL1R1, SMC1A, MAP3K8, IL12B, CDK2, AMH, PIK3CA, FBXW7, CALML6, PDGFC, FGF2, FGF18, FGF20, MDC1, ERBB2, TNC, FGF23, WIF1, PIAS1, PPP3CC, BCOR, PTEN, POLE2, ID2, PIK3CG, FLT1, SPOP, SSX1, FGF5, NF1, DDX50, RAD52, ALKBH2, ITGB3, TSLP, CUL1, PRPF38A, IL11RA, TPO, IL23A, MAPK10, EFNA3, PLCG2, MYC, IL3RA, JAG1, GNG12, PBX3, HSPA1A, SLC4A1AP, ZBTB32, PAX5, RIN1, MAP3K14, AKT3, CASP12, USP39, ITGA2, PDGFD, ARNT2, IL19, TTK, RELA, MEN1, FOXL2, CSF2, COL11A1, RAC3, SGK2, UBB, CACNA2D1, IGF1, MDM2, MAP2K1, IL22RA2, CDC6, PPP3R2, CACNG1, SMAD9, MAPK8IP1, ITGA8, CACNA2D3, HOXA10, HSPA6, NKD1, MLH1, PLA2G3, MYD88, NBN, FGF6, LAMC2, CDKN1C, SMAD2, PRKACA, ATRX, CAPN2, EDC3, CCR7, FGF4, CEBPE, TSC1, IDH2, IL10, PLCB1, H3-5, IL7R, PIK3R1, PTPRR, RASGRP2, PRKX, IL23R, EP300, ITGB8, RUNX1
